Paper: PMC9307464
Gene lists read by software from the paper's tables and supplementary files (Rummagene). Names were converted to human gene symbols, whatever the organism studied; row order is not kept.

Column: mmc2.xlsx-Sheet1-Significantly_regulated_genes_in_capillary_bed_malignant_pleural_mesothelioma_spheroids_or_their_coculture_after_treatment_with_cisplatin_and_bevacizumab
Caption: Multimedia component 2
Genes (77): PLG, BTG1, THBS1, FOXO4, CSF3, RNH1, TIMP3, PPBP, PF4, ADGRB1, CXCL14, CXCL6, VEGFA, FGF1, CXCL11, TNF, COL18A1, CHGA, PRL, IL6, LEP, EDIL3, TNNI2, FGF13, COL4A3, NPPB, AMOT, PROK1, IFNA1, VEGFD, SERPINC1, CXCL10, TIMP2, NRP1, TGFB1, FST, GRP, BMP2, PDGFD, PDGFB, IL17A, CD59, CXCL13, CXCL2, CXCL3, TGFA, SERPINE1, IFNB1, KITLG, CXCL12, RUNX1, GRN, CXCL8, TYMP, ANGPT2, CCL15, IL10, ANGPTL1, PGF, TEK, PTN, CXCL5, MDK, TIMP1, SERPINF1, FGFBP1, HGF, AGGF1, FGF2, ANG, STAB1, CCL2, FN1, ANGPT1, SPINK5, RHOB, CXCL9
